Paper: PMC8832196
Gene lists read by software from the paper's tables and supplementary files (Rummagene). Names were converted to human gene symbols, whatever the organism studied; row order is not kept.

Column: DataSheet1.xlsx-table_S3-Table_S3_Spearman_correlation_analysis_of_the_51_ferroptosis_modification_regulators
Caption: Click here for additional data file
Genes (48): ABCC1, ACACA, ACO1, ACSL3, ACSL4, AIFM2, AKR1C1, AKR1C2, AKR1C3, ALOX12, ALOX5, ATP5MC3, CARS1, CD44, CHAC1, CISD1, CS, DPP4, EMC2, FADS2, FANCD2, FDFT1, FTH1, G6PD, GCLC, GCLM, GOT1, GPX4, GSS, HMGCR, HSBP1, HSPB1, KEAP1, LPCAT3, NCOA4, NFE2L2, NFS1, NOX1, PEBP1, PHKG2, RPL8, SAT1, SLC1A5, SQLE, STEAP3, TFRC, TP53, ZEB1

Column: DataSheet1.xlsx-table_S3-Unnamed_1
Caption: Click here for additional data file
Genes (49): ABCC1, ACACA, ACO1, ACSF2, ACSL3, AIFM2, AKR1C2, AKR1C3, ALOX12, ALOX5, ATP5MC3, CARS1, CD44, CHAC1, CISD1, CS, DPP4, EMC2, FADS2, FANCD2, FDFT1, FTH1, G6PD, GCLC, GCLM, GOT1, GPX4, GSS, HMGCR, HSBP1, HSPB1, IREB2, KEAP1, LPCAT3, NCOA4, NFE2L2, NFS1, NOX1, PEBP1, PGD, PHKG2, RPL8, SAT1, SLC1A5, SQLE, STEAP3, TFRC, TP53, ZEB1

Column: DataSheet1.xlsx-table_S5-revised-P_values_of_51_ferroptosis_regulators_expression_differences_in_three_ferroptosis_modification_subgroups_of_HCC
Caption: Click here for additional data file
Genes (51): ABCC1, ACACA, ACO1, ACSF2, ACSL3, ACSL4, AIFM2, AKR1C1, AKR1C2, AKR1C3, ALOX12, ALOX5, ATP5MC3, CARS1, CD44, CHAC1, CISD1, CS, DPP4, EMC2, FADS2, FANCD2, FDFT1, FTH1, G6PD, GCLC, GCLM, GOT1, GPX4, GSS, HMGCR, HSBP1, HSPB1, IREB2, KEAP1, LPCAT3, NCOA4, NFE2L2, NFS1, NOX1, PEBP1, PGD, PHKG2, RPL8, SAT1, SLC1A5, SQLE, STEAP3, TFRC, TP53, ZEB1

Column: DataSheet1.xlsx-table_S7-Table_S7_Prognostic_analysis_of_175_ferroptosis_phenotype-related_genes_using_a_univariate_Cox_regression_model
Caption: Click here for additional data file
Genes (173): AASS, ABAT, ABCA6, ABCA8, ABCC6, ACSM2A, ACSM5, ADHFE1, ADI1, ADM2, ADRB2, AKR1C3, ALAS1, ALDH1A1, ALDH2, ALDH5A1, ALDH6A1, ANXA2, APOC3, ARHGEF2, ARL2, ASNS, ASPH, BAAT, BDH1, BHMT2, BIRC5, BLVRA, BMF, CAPG, CAT, CCNB1, CDO1, CENPF, CES2, CKAP4, CLDN14, CLIC1, CLIP2, CLSTN1, CPB2, CRYL1, CTH, CTSC, DAB2, DBN1, DCXR, DEPDC7, DHTKD1, DMGDH, ECHDC2, ECM2, ECT2, EGLN3, EHHADH, ENO2, EPHX2, ETV4, F11, FMO4, FTL, G6PD, GADD45A, GAL3ST1, GCDH, GCLM, GLYATL1, GRAMD1A, GRHPR, GYS2, HAAO, HAGH, HAO1, HGD, HMGA1, HOMER3, HP, HSD17B4, IFNGR2, IKBKE, IMPDH1, ITPR3, KCNJ8, KCTD17, KLF9, KNG1, LAPTM4B, LDHD, LMNB2, LRRC1, MARCKS, MARCKSL1, MFSD6, MMD, MPDZ, MPZL1, MTHFD1, MYBL2, NCK2, NDRG1, NHSL3, NR1I2, NRM, NT5DC2, PAH, PCK2, PDK4, PEBP1, PFKFB1, PGD, PGRMC1, PHLDA2, PHLDA3, PIPOX, PKIB, PLP2, PLXNA1, PNMA1, PTK7, PTP4A3, PTTG1, PYGB, QDPR, RASSF3, RBP4, RCC2, RGN, RUNDC3B, S100A11, SCP2, SEC14L2, SERPING1, SERPINH1, SLC16A3, SLC1A5, SLC27A2, SLC27A5, SLC2A6, SLC38A1, SLC75A1, SLCO1B1, SMOX, SOD1, SORD, SOX4, SPHK1, SPRING1, SQLE, SQSTM1, SRC, SRXN1, SULT2A1, TACC3, TEAD2, TKT, TM4SF1, TMEM132A, TMSB10, TMT1A, TNFRSF21, TRIM16, TSPAN15, TSPAN3, TTC36, TXNRD1, TYRO3, UBE2C, UBE2Q2, UGDH, UNC119, VEGFB, VNN2, YWHAZ
